Paper: PMC5431648
Source: Rummagene, which extracts columns of genes from supplementary tables. Genes are given as human symbols even where the study used another organism, and not in the table's order.

Column: 41598_2017_Article_1575.nxml--Antibody_Specificity
Caption: Staining was performed with the indicated antibody (Table **1**)  Antibodies for flow cytometryCD31CD4CD8CD44CD25VCAM-1ICAM-1E-selectin (CD62E)P-selectin (CD62P)E-cadherinPodoplanin (GP38)VEGFR3LYVE1VCAM1ICAM1Prox1VE-cadherinPNAd
Genes (9): CD4 CD44 CD8A CDH5 FLT4 ICAM1 LYVE1 PECAM1 VCAM1
